Gene lists read by software from the paper's tables and supplementary files (Rummagene). Names were converted to human gene symbols, whatever the organism studied; row order is not kept.

Genes (9): MAPK8 PPP1R12A ZNF266 ZBTB8B ULK2 SCN7A MPP4 MIPOL1 SGCD
Column: 13045_2023_Article_1404.nxml--Gene_name
Caption: respective targets (Bio-Rad, Hercules, CA, USA) used in this study is listed in Table **3**  Targets used for multiplex ddPCRAL359195.1MAPK8MIPOL1MPP4ULK2PPP1R12ASCN7ASGCDZBTB8BZNF266

Genes (30): H4C8 LIFR PGBD5 SCN7A ZBTB8B BIRC2 MAMLD1 EIF5B RAD21 CHST5 SNN MSL2 BCL2L2-PABPN1 MXD1 ULK2 CALD1 PABPN1 MED19 MAPK8 MIPOL1 CWC25 MPP4 SGCD GSPT2 LUC7L CCT6A ZNF266 NDUFAF3 PPP1R12A TMEM209
Column: 13045_2023_1404_MOESM1_ESM.docx-1-Symbol
Caption: complied to most of the Reporting Recommendations for Tumour Marker Prognostic Studies (REMARK) criteria [**1**]  Additional file 1. Supplementary figures (Fig. S1–S5) and tables (Table S1–S2)

Paper: PMC9896775
